Source: Rummagene, which extracts columns of genes from supplementary tables. Genes are given as human symbols even where the study used another organism, and not in the table's order.

Genes (7): F8, ATP5PF, F2, F5, F3, F9, F7
Column: ddaa166.nxml--Pedigree_ID
Caption: clinical characteristics of the families with SLC38A8 mutations are shown in Fig. 3 and **Table 2**  Clinical characteristics of patients with SLC38A8 mutationsF1F2F3F4F5F6F7F8F9

Paper: PMC7645707
